Paper: PMC11068933
Gene lists read by software from the paper's tables and supplementary files (Rummagene). Names were converted to human gene symbols, whatever the organism studied; row order is not kept.

Column: CCR3-12-e8852-s001.docx-0-Pharmacodynamic_genes
Genes (22): ARRB2, CNTNAP4, COMT, CTNNA2, CYP1A2, CYP2C19, CYP2D6, CYP3A4, DKK3, DRD2, ERBB4, GRIN2B, HTR1A, HTR2A, HTR2C, MC4R, NPAS3, NR1I2, NRXN1, NUBPL, RABEP1, SH2B1
